Gene lists read by software from the paper's tables and supplementary files (Rummagene). Names were converted to human gene symbols, whatever the organism studied; row order is not kept.

Genes (107): IL6R, RDX, PISD, NEDD9, ELK1, MAP2K3, FXR2, EZR, CEBPB, MCL1, BEX4, RGS10, FOS, CLEC4E, USP28, TSC22D1, HSPA8, RBBP6, CEMIP2, BNIP3L, NFKBIZ, HSPA6, ZNF146, SOCS3, JUNB, BLTP3B, ST13, AFF1, NR4A1, HSP90AB1, TXNIP, FOXO3, RGS2, PIK3CB, SLC20A1, TCP1, NAMPT, ZFP36L1, SIK2, MEGF9, DNAJB4, ARRDC2, TGFA, BCL6, UAP1, PTRH2, ATF3, RARA, ADIPOR2, MTMR12, PEX5, PARP16, SLC2A3, IDI1, BAG3, STIP1, PRMT5, JMJD6, ENY2, TENT5A, PPP1R3B, ZC3H15, CEBPD, MYEF2, PHF13, SRF, EGR3, BTG2, ZSWIM6, RAB20, BHLHE40, GABARAPL1, PRPF38B, FXR1, ATP6V1C1, SAT1, IER2, RNF41, CWC22, PFKFB3, GSPT1, APOLD1, TMF1, DNTTIP2, HSPA1A, RSBN1, MAFK, KLF2, INPP1, SYT4, KLF4, FEM1C, CD274, DDIT3, SEMA4D, ZFP36, USP25, UNG, PKP4, PPP1R15A, PDE4B, CLK1, IFRD1, CRISPLD2, FOSL2, TSC22D3, DNAJA1
Column: 12967_2022_3330_MOESM5_ESM.xlsx-genelist_down_GFR-Gene; 12967_2022_3330_MOESM5_ESM.xlsx-genelist_down_PRO-Gene; 12967_2022_3330_MOESM3_ESM.xlsx-Shared_down-regulated_genes-Genename
Caption: Since the Nephroseq v**5**  Additional file 5: Supp5-eGFR and proteinuria correlated down genes. Detailed information of the eGFR and proteinuria correlated downregulated genes

Genes (86): PGLS, COL4A2, CRIP1, EDF1, CDR2L, CARD8, GJD3, CSRP2, ZEB1, ATXN7L2, TMEM141, CYSLTR1, NUDT16L1, LGALS3BP, MRPS14, IL18BP, LYRM7, TSPO, NKIRAS2, TMEM186, BOLA1, MMRN2, ORMDL2, EGFL7, SATB1, EXOC3L2, GBP4, ID3, B3GNT7, SCAMP3, COL4A1, RASIP1, PEAR1, PRAF2, ADAM12, ZNF341, MEF2A, PPCDC, ARHGEF15, FOXS1, LFNG, GLB1, CDKN2C, LIMS2, EMP2, CDC42BPB, NRP1, SNTB2, AGTR1, TNFSF12, BZW2, KDELR2, GABRE, TRIM2, ERG, OLFML1, SOX18, TNFRSF4, CCDC85B, RUSC1, BMP2, TASL, DEAF1, MRPS18A, SLFN5, TMSB10, ICMT, SH3BP2, GSTM5, TRPV2, NRIP2, ZFP90, ZNF398, AMOTL1, KCNMB1, FXYD5, TMEM160, NHERF2, ACTR1A, DNAJC30, SLIT3, TCF15, DLGAP4, KBTBD7, NOSIP, FBN1
Column: 12967_2022_3330_MOESM4_ESM.xlsx-genelist_up_GFR-Gene; 12967_2022_3330_MOESM4_ESM.xlsx-genelist_up_PRO-Gene; 12967_2022_3330_MOESM3_ESM.xlsx-Shared_up-regulated_genes-Genename
Caption: characteristics and 2 most critical clinical characteristics in IgAN, eGFR and proteinuria (Additional files **4**)  Additional file 4: Supp4-eGFR and proteinuria correlated up genes. Detailed information of the eGFR and proteinuria correlated upregulated genes

Genes (1738): PHYHD1, TSPYL1, SFI1, MGAM, JMJD1C, PPM1F, ALOX15B, IL2RB, SHCBP1, KBTBD7, SIGLEC10, PRKCI, TCF15, DYNC2H1, NOP16, SP140L, TTC23, PPIL2, ZNF506, ZFP90, SLC39A3, PGM1, MPZL1, HERC2, SLIT1, ECRG4, MED22, UAP1, TBX1, KLF13, CAPG, CRHR1, SLC5A6, SRF, ARHGDIA, ARRB2, UBE2J2, GPR68, MTMR6, TBC1D25, CCR2, SLC25A36, RAB11FIP4, ALDH4A1, DVL3, ZNF280B, BRPF3, FGF23, AFF1, KCTD7, RNF216, C2orf76, ZNF609, UBA1, PYCR2, NFATC3, PEX5, WDR75, SIPA1, TMCO6, COMT, PGPEP1, BRD9, STIP1, ZDHHC6, RNF10, NGRN, ELN, COPS7A, MPEG1, MEGF9, ZNF133, TNFSF10, DHX33, XYLT1, EMP2, C2orf72, NCAPD3, HDAC1, CAMKK2, MMP26, TNFSF12, ADRA2C, TMEM140, SERPINF1, IFIT3, PAX9, NME6, ZC3H7A, CSRP2, PLEKHG5, CUL4A, MRC2, ZBP1, ALDH2, VIPR1, CYTH4, BRWD3, PSMC2, ZNF581, NDUFA10, LPAR5, SLC35A5, ZNF428, CXorf38, SGCE, ETS1, SEC24D, TRIM33, H2AJ, LMBR1L, SPAG16, THOP1, IPMK, INTS12, TMEM216, DOCK2, BTK, BCL7B, PIP5K1A, PSMC4, DENND11, GLTP, FCER1A, MAD2L2, CHIC2, ZNF274, PANK4, CDKN2C, TPD52L2, YTHDC2, NT5DC1, EIF4G2, TMEM186, ZSCAN5A, PPP1R3B, TM9SF1, TOP1, APOM, KARS1, LRATD1, JPT1, BAG3, PPP1R15A, SIK2, NAGK, HMHB1, NOD2, PIK3CA, PSEN1, MAFK, FBXW5, KCNG1, SACK1D, LSM11, SNX27, TASL, C2CD2, QTRT1, CSF3R, SRGAP2, STAT6, FLNA, ADH5, NCAN, TMED3, EDNRA, ARHGAP19, FOS, PRSS8, PIGU, ATXN7, NUP93, TCF20, TMEM174, CHERP, WBP2, SRP68, COPS5, FAM120B, CYP2A13, F2RL1, NKIRAS2, MED12, ZKSCAN4, ANO10, PARVG, ALOX5, LCMT1, ANO5, CTDSP2, HESX1, CPSF1, ZFP36L1, TMEM208, EARS2, RARA, VPS13B, HDHD5, MKNK2, TUFM, MAPK11, FBLN1, NFE2, CDC5L, SETD1B, GABARAPL1, PPFIBP2, CAPNS1, ASAP2, NFKB1, PPT1, POLR2B, ZRSR2, ALPK1, DDOST, CCT8, BOP1, PIK3CB, ZNF479, ALDH1L1, HNRNPM, DAGLA, UBP1, WDR77, ATP6V1D, GCLM, TPST2, POLH, AGAP1, ARHGEF18, CD2BP2, STK10, GBP4, ANKRD33B, SLC16A1, FOXP1, EEIG1, TMEM158, PEBP1, PYGM, HDAC5, FAM241B, ADAM12, PIGS, SLA, PDIA6, SCARB2, BTBD7, ERCC6, DCTN5, LRRC37B, CDADC1, ASXL2, PLEKHM2, EXOSC7, ATP5MC2, OLFML2B, SUMO3, PPP4R1, NHP2, ZMYM5, ISG20L2, HS3ST3B1, PDS5A, C1orf159, SEMA4F, NOTCH1, NTHL1, DHRS7, IRF9, TSC22D1, ST13, ARL3, TMEM59, ZBTB43, CD274, MAMDC4, FMO3, ZDHHC3, ARSK, SDCCAG8, LOXL2, ABHD12B, DENR, DNAJB4, CRELD1, NSUN7, APOL3, ARHGEF7, METTL1, ACSS2, OGDH, MTA1, HIC2, KRTAP5-9, NAMPT, PPM1B, PSMC3, MRPS11, LLPH, PLEKHJ1, DUSP11, UBXN7, SLCO3A1, MRFAP1, KCNC3, MAX, RPS6KA3, FCGR3B, EGF, SLC35A2, IDI1, NKX2-5, NUDT18, PPME1, TIMP1, LIMD2, TBL3, RTL5, RETSAT, ENG, GLIPR1, TMEM87A, ATP5F1D, PRMT5, RGL2, KLHL6, TENT5A, PTDSS2, TRIM44, CHRNA2, CD300A, HSDL1, CAMK1, NPLOC4, GABRP, CRTC3, DGKQ, FOXS1, FAM20C, CLCN4, MT1G, ZNF740, NOSIP, ABCC8, PIAS2, CARD9, EWSR1, SLFN5, PRRT3, TIMM13, RP1, ADARB1, ID1, NHERF2, TRAK1, LRIG2, API5, CROCC, LYZ, MPI, SLC17A1, C1orf122, CITED2, ACSF2, CD74, MICALL1, EIPR1, SSBP1, TMEM143, HMG20A, TSPAN4, MYO5B, TSPO, FBN1, MAP7D3, APOLD1, POLR1G, PEAR1, UBE2J1, PLEKHA6, VBP1, M6PR, CEP43, TBC1D10C, PRMT2, ORMDL2, PRPF31, GCNT2, PLA2G1B, BTN2A2, SCARF1, ALKBH5, FRMD3, GNAI2, CNDP2, MARCKSL1, ANXA1, SLC17A5, OLFML1, NENF, PGBDF, PDHB, GRAMD1A, ZEB1, LBH, RASSF3, RPS11, GPC1, SCAMP1, BRD2, B3GALNT2, DUSP18, TARBP2, STARD3, AOX1, MACROD1, CTDSP1, XYLT2, DDIT3, ARL13B, SLIT3, REG1B, HERC5, IL2RG, CPNE2, TAF3, SCARF2, ELOVL5, FURIN, IL38, LGR4, MPST, GRIPAP1, WDR17, PLXND1, ZFYVE27, TADA2B, TUT1, VCAN, EBP, WDR48, ANKRD28, PFDN2, ATXN3, ABHD14B, REV1, BIRC2, NXF1, ITGA9, ZNF625, BCL9L, FOLR2, PTCD2, RHBDL3, AGTR1, MEI1, SLC2A3, IL6R, ARHGEF2, FANCD2, MRPL55, JAG1, FKBP15, USP28, SPATA13, ISG15, CYFIP1, GNPDA1, PZP, SLC6A16, SOX18, LFNG, RNGTT, SCARB1, NCOR2, ZYX, SLC2A8, CARD16, KCNJ15, MYO9B, KRTCAP2, ILRUN, HLA-C, SRPK3, PRELID2, RNF41, SLTM, ARHGAP30, KIF9, TWF2, CBX3, JMJD6, DEDD2, ADCK5, YLPM1, SLC13A2, PPP1R12B, ACSM3, NADSYN1, ATP6V1C1, RPN2, SENP5, HLA-B, RLF, ALDH16A1, CFL1, MAPK1IP1L, RAD51AP1, SEMA3D, SLC25A45, SLBP, RSRC1, WDR1, TRIM2, ADAR, SSH1, SECISBP2, PURA, ILF3, RASL12, VPS72, USP25, PLAAT5, BIN1, SEC23B, DPM3, WDR33, HNRNPA2B1, PITPNA, TMEM147, FGL2, RAF1, SATB1, SVIL, AOAH, BBS4, IER3, LILRA5, ITGAE, PRDM11, MYEF2, CREB3L2, PRMT7, MCRS1, PAX5, SNX17, TUBA1A, PPP4C, RGS12, ANXA11, PSMD13, DHCR24, TUG1, WBP4, KIF1C, DPYSL3, CCNB1IP1, HPCA, CCL19, HIBADH, CUEDC2, CTSS, TAF15, ANAPC11, LRFN3, ANKDD1A, L3MBTL2, GPN2, RPL36, SLC22A7, FOSL2, TNFAIP3, PPID, CKS2, CDK8, IFI35, HDDC2, UBAP1, NEUROD2, CASP8, SMC3, CD36, AP2M1, SERPINB10, SLC22A4, CD37, FRYL, GGT6, NCF4, MRPS14, MTMR12, CLPTM1L, ATF7IP2, ZNF746, VPS53, TCHP, MRPS5, SYNJ2BP, PLXNB2, PHF19, RAB11A, TMEM184B, CCM2, KIAA0513, ZNF146, GNAI1, KBTBD2, CASP4, DEFB1, TMUB1, HDC, HMX1, ALDH18A1, CXCL10, LRP3, CD46, LAPTM5, PTPN1, PHF13, BRD3, CEP152, CLEC4E, MME, CST7, TPMT, ATP10D, IFI27, SLC67A2, PIAS1, ARPC2, TRIOBP, ALPL, CLIP3, RARB, KRT10, IFNGR2, DBR1, HOMEZ, PPP1R3F, RCAN3, KIF7, FUT6, ARHGAP9, PIK3R5, GPRC5C, BEX4, KATNIP, LPAR2, ITPA, PCBP1, PSMB9, ITGAM, SNF8, MAGED1, ANO6, TRAPPC1, CBX4, REEP3, IER5L, AANAT, ZSCAN21, HSPA8, ORAI2, PIAS4, MRPL35, FUZ, LRG1, NDUFA12, TNFRSF12A, CA11, JUND, PAK4, MATN4, PALM, CST11, TMEM161A, MMGT1, RHOT1, ATXN7L2, ZBTB7B, ARMC5, ARHGAP27, CCAR1, UTP6, ATP6V0D1, HEXA, SKIL, BCAP31, EPB41, RNPS1, MDM2, RBCK1, EXOC3L2, NOAZFP, LAMA5, DAPK1, CREB1, CPVL, MT2A, INTS5, PSMC5, GOLPH3, PPIL4, SLC7A6OS, CAP1, ZNF670, GABRE, DNPEP, HEATR6, TLR8, TMEM192, RTN1, H1-4, MYBBP1A, MED13L, RPH3AL, BST2, RSBN1, PRPF38B, TRIM25, TBC1D17, CSTB, GNA15, AHR, ENC1, HLA-DPA1, DOCK7, SLC30A7, DMWD, MBD3, R3HCC1, FGR, SNRPD3, COL6A3, CHMP2B, STARD6, TTF1, RNF121, STAT5A, PI4KA, PARD6A, TNFAIP2, B2M, DHX16, MRPL51, SMAD7, IL27RA, CIAO1, PGM5, ARL2BP, TNPO3, ZNF839, MAP4K4, MAP2K5, TIAL1, ASH2L, AMOTL1, METAP2, SPMIP6, FN3K, SIGMAR1, ZNF23, FAS, CENPH, FAM110A, NICOL1, RBM34, SNCA, PPCDC, CUL1, EDAR, THBS1, NSL1, LPAR1, ATXN10, HCK, ARHGAP15, MCL1, FKBP7, YWHAH, BOLA1, RASSF2, LILRB2, RTN3, CGA, CSTF2, HDAC3, NUB1, WDR74, SEC31A, ATG4C, ATG4D, IDH2, BUD31, TSR2, PPM1A, LTC4S, TMEM151A, BCL10, CARD8, TBCA, SUPT16H, CLIC1, DNAJA2, CYLD, CD226, DNTTIP2, DDX5, MVK, C2CD2L, IFRD1, TLR10, ZNF511, STK17A, CD53, TEC, INTS6, TMEM219, ARHGEF15, SLC4A2, NUP42, DDX56, NHERF1, ASCC1, UBE2G1, DAG1, ZNF282, BMAL1, FIBP, CACNA1B, CHMP6, PSTPIP2, SERPINA1, SFXN4, RPS3, COTL1, DUSP22, MRPS16, CDC123, OAS2, MYL6B, GGT5, ZNF573, CEBPB, PRDM15, CRIP1, PPP1R11, EDF1, GSDMD, NCOA1, CHI3L2, MIA2, PDCD7, S100A8, PIK3AP1, BAZ2A, PDE7A, NKAP, VPS37A, PITPNM1, PLG, FRMD6, ZNF407, SLITRK1, IRAK1BP1, BTG2, PMVK, IL21R, ANXA9, TRAPPC6A, BAIAP2, TGFBR2, TAP1, LIMK2, ARX, RDX, DRD2, USP46, SHMT1, NIPSNAP1, DDX31, LPCAT1, PECAM1, CYSLTR1, MAP2K3, EDARADD, PTGFRN, MEOX1, ESR1, PEX26, COX5A, ARPC1B, ATG3, EGR3, FXYD5, PPP6C, CD7, ANP32A, OTULINL, ZSWIM6, ACSL1, PTRH1, RHOF, PDAP1, NUDT16L1, EIF6, HCST, ARRB1, COL4A1, ODF1, HNRNPCL1, ZNF710, YPEL3, IMP3, PACRGL, TTYH3, YEATS2, TOR1B, EMP3, TNR, DIS3L2, PISD, HAPLN3, TERF1, DDX27, TRMU, FAM177A1, PAK1, NR4A1, AGPAT3, NFIX, LRRC47, BBLN, CA10, CPA3, BCL6, BACE2, NRSN1, SMARCD3, HGF, HLTF, SAAL1, NDUFB9, LGALS3BP, PRF1, SLC5A3, LDLRAP1, ATP6V0A1, DNMT1, PEMT, CEP63, SYCE1, USP32, FRY, TTLL1, ZC3H6, SNUPN, TMBIM1, HEXB, PLAGL1, PLEK, TSC22D3, DENND4B, CCNY, RWDD3, TOMM22, LYN, PIN4, RIC8B, SOCS3, ITGA5, PRR15, FARS2, TUB, PTTG1IP, LIMS2, SIGIRR, IRF8, TERF2, APP, ASRGL1, ENY2, RNPEPL1, CREB3, EDC4, GNE, TMC8, SHFL, URM1, LILRA2, TAS2R4, VPS26C, CRCP, GCNA, MT1F, MINPP1, UBE2C, CDKAL1, ARHGAP17, CPNE1, COX8A, VPS39, CDKN2D, TSPAN17, TNFRSF4, GPR78, TOR1A, APOE, WWOX, TMSB10, TARS3, CHMP1A, ZNFX1, AKNA, SLC12A9, MAPK15, ARFGAP1, NOB1, STN1, ARHGEF5, EHBP1, CISD3, PXMP4, LMOD1, SH3KBP1, SLC16A3, PMEPA1, ARHGEF6, FANK1, B3GNT7, MAP3K9, CPNE6, NDRG1, LAMA4, H3C3, IK, UBXN4, TGFA, NOM1, INPP5D, SSR4, CHD9, CORO6, APOBEC3G, CAPZB, PYGB, VEGFC, MED26, CBX6, CLINT1, DCTN2, CDCA4, NDUFA7, DMXL2, IQSEC1, RASA3, PSMB4, ZNF350, ITGB8, GPR37, WRNIP1, UIMC1, TRIM37, IRF1, CTSZ, GDF15, ZNF140, ZNF561, STK38, IL18BP, TCP1, CIDEB, GRN, ITPR2, CEP350, PGRMC1, ZNF674, LSP1, IL15RA, PIH1D1, ATP2A3, GIMAP7, BST1, TRPT1, CNPY4, CUTA, EIF2B5, UPF3B, CD14, ABCC6, TXNIP, INSIG2, MPRIP, TSPAN1, NRP1, SLC35B4, TRPV2, TAF4B, CRK, FBXL13, COQ7, C6orf89, TMEM187, GPR135, MTCH1, PMM1, TMEM11, HSPA2, NME7, SSB, RNF20, PRELID1, FUT4, PITRM1, LIME1, NFKBID, DNAJC30, PGP, CWC22, SLA2, DYRK1A, PARP16, PARP9, PLAC8, KCTD21, AIF1, SOX12, RBBP6, LIMK1, MYD88, PPM1K, NPC2, HERPUD2, FTSJ3, ARPC1A, FEM1C, TMF1, SMARCC1, MED14, TET3, STK3, TLCD3B, TP53, FGD3, ACTC1, SLC13A3, GNAS, TSPAN7, CNBD1, OAS1, SMARCB1, CLK1, LGMN, DYNC1LI1, RWDD2B, BANP, COQ10B, FOXO3, HCRTR1, IFI27L2, MAP4, MKNK1, MAML1, SNX2, PARP8, SLC1A5, SLC5A12, SULT1B1, FTL, PKN1, NCAPH2, INTS11, KIF17, ARPC5, TMEM160, RRAGD, ZDHHC7, CALR, MIF, MANBA, MT1M, PLXNA1, NDRG3, CTSC, GLYAT, GPX7, IKBKE, UTP23, UGCG, TRIM21, TJAP1, LRPAP1, CCNE1, DISP1, CDV3, RPL4, IRAG2, DPF2, POLR2E, NKIRAS1, EPS8L2, ACTR1A, ST8SIA4, PGLS, RIN2, FXR2, TNFRSF1B, ZNF559, GCHFR, IRGC, IGDCC3, HCFC1R1, SLC27A5, HSPA1A, CSK, ZNF800, FILIP1L, ENTPD2, CDIPT, EGFL7, ABCG1, BMP2, FMNL1, FUCA1, EXOC4, TEP1, PBLD, TOMM6, SEC16A, DHX8, JUNB, INPP4A, CEP70, TPRG1L, ATP6V1G1, UBXN6, RGS10, IFNAR1, RANBP2, CCDC125, PAFAH1B3, SDF4, KLHL32, CTCF, TES, PATL1, H2AZ1, KLF2, NDUFB7, CPSF3, KLF16, FMC1, COMMD7, LAT2, FLOT1, IL7R, NAGA, MT1X, MED19, STAM2, PBX2, UTP14A, SNX19, UROD, SDHC, NFAM1, IRX5, SPTAN1, GFER, ACADSB, TUBGCP6, POLR1C, MBOAT7, SP110, VPS33B, RASIP1, GLB1, PRKAR2A, EPB41L4A, SIGLEC1, CHMP4A, FEM1A, LCP1, EIF3D, AGMAT, IL10RB, RGS2, ZBTB47, UNG, REST, LAMP1, STX3, MEF2A, TIMM17B, ARIH1, ULK4, SLC35H1, FNDC1, ETV3, SCARA5, GAMT, STXBP2, SLC6A13, PLD3, SEC24C, EIF3L, VANGL1, IL6ST, SKI, RAB11FIP2, IL16, ACAA2, KHSRP, RAPGEF1, TBCB, ID3, HNRNPU, TRAFD1, SIL1, BCL2A1, MISO1, EHD2, RO60, GALNT10, ARID4A, RILPL2, ZNRF3, VARS2, ITPKB, ZNF44, DNAAF4, EZR, IKBKB, VIM, TMEM129, ATP1A3, APRT, FXR1, CSTA, HLX, SH3BP2, CRISPLD2, SHANK1, CCDC146, PAPPA2, C1QC, ZSWIM1, NT5C2, NEFL, PRPSAP2, FAM120C, C1orf35, SLC20A1, LRRC36, KLF4, SCP2, PARG, HNRNPF, PLXNA3, AARS1, KEAP1, SUMO1, GMFG, SERTAD2, TOB1, XRCC5, FAM89B, FGFBP3, MAP7D1, TMEM167B, DHX38, N4BP2, IQGAP2, SNW1, FIBIN, RPLP2, ABR, BHLHE40, SETD2, GAB3, ZNF250, PTPRE, TNS3, YPEL2, SLC2A2, IER2, MAML2, SLC11A2, GIMAP6, ACTR1B, ART4, RPP14, GDF11, NCF2, TGFB1, TTC31, PSMC3IP, RPGR, MRPS7, ZNF329, ZCCHC2, ALDH6A1, PPP1R7, TINAGL1, CORO1A, CDC42BPB, ZNF257, SPOCK2, PREX1, EEF2, LASP1, ARID1B, RNF26, GZMH, ADNP2, ATP5ME, DMAP1, ATXN1, STARD4, TESK2, PRRT2, CD81, THAP11, RAB11FIP3, SCNN1A, TMEM125, ELK1, CACNA1C, SAC3D1, HLA-E, RIBC1, ARRDC2, PTPRC, PLCB1, CNIH2, DGKA, ZNF341, JUN, BNIP3L, RAD23B, CASZ1, KDELR1, RTN4, NID1, KCNMB1, CD180, PSMB3, MEGF8, ATF3, C1orf105, PPM1G, RCSD1, KLHL27, GBP1, CEBPD, PTRH2, NFS1, MMRN2, TRIP12, RAB20, ERG, CARHSP1, BMF, ILK, PDE4B, SYF2, ARFRP1, MYOF, KRABD5, ANKZF1, MLLT11, CCDC127, ICMT, TSNARE1, SNAPC3, COL3A1, DGAT1, SYT9, GALNT2, PCCB, PFKFB3, NFKBIZ, PAPSS1, GBGT1, TM6SF1, GPD1, GSTM5, POLDIP3, CREB3L1, CES2, C7, AP2B1, DPP8, KAT2A, E2F3, EPB41L3, PHC2, P2RY4, RBM27, MYOD1, BLTP3B, CDC14B, GMDS, FERMT3, GDI1, CLDN14, ZNF398, GSPT1, ZC3H7B, PCM1, SCRIB, CCNL2, NBR1, COMMD4, HSPA6, STAT2, SCAMP3, CDK4, CPN2, HCLS1, PSMD4, CMTM1, CASP1, CDR2L, NME3, SEMA4D, TNIP1, DCTN3, GATAD2B, TMIGD2, ADAM9, RBM47, PPM1M, BZW2, PDZD8, PARP12, NCK2, HECA, HSD3B7, REX1BD, PIGG, CACNA1E, WDR46, RHO, VKORC1L1, DGCR8, SYT4, COPB2, C3AR1, TNIP2, ADIPOR2, SEMA4C, ERGIC1, FCGR2B, SESN2, SDK1, APH1A, C12orf57, DNA2, ING4, ASB4, GPR32, CLEC4A, MYO1F, SNRNP70, MAST3, SLC38A10, GOLGA8A, NSUN3, RPS19BP1, RNPEP, NRIP2, PRDM1, FCN1, AMIGO2, ZNF564, RBM43, CCDC85B, LYRM7, INPP1, APOH, TLN2, STIMATE, TRIM10, AASDH, ST6GAL1, ACAA1, CMAS, MAN1B1, NR1H3, GP9, EPB41L2, NOS1AP, UQCRB, EPHB2, VPS13A, GNB2, STMN1, SLC43A3, PRPF19, ZNF557, SON, TOM1L2, IGF2BP3, UBLCP1, SNAP23, PKP4, ABCA8, AFG3L2, CANT1, POLR2G, GAS6, DNASE1L1, NEDD9, TMEM131L, SEC61G, RABEP1, MYL6, CSPP1, KDELR2, SETD7, SNX8, ZNF512, ATF6B, EHD3, DEAF1, SLC37A3, SEPHS1, PRR14, AKTIP, SLC37A4, ZNF148, RUSC1, BAG5, USP15, CDYL, NUP188, PDE8A, ZKSCAN1, CRYL1, OGFOD2, HERC1, SLC4A3, PLAUR, VILL, ZC3H15, TBC1D5, MOV10, HOMER3, HK1, SLC23A3, SEMA4A, ZNF500, ADSL, HTR1B, TMEM43, CYP2B6, GAS7, MRPS18A, NLGN4Y, TCF25, MPP7, PRAF2, KLC1, DNAJA1, ACAT1, PFN1, SAT2, DLGAP4, SPEM2, TRAF3IP3, SAT1, RASSF4, GNL2, VKORC1, ATRN, MTMR3, TNNI2, SLC6A19, SAMD1, FLII, ARF4, SLC16A7, YIPF3, ZFP36, PGS1, SNTB2, PAGE5, TTC39C, PRR11, MAEA, AIRE, RIC8A, RIOK1, FCHSD2, CROT, USE1, KIF3B, TRIM32, NFRKB, MX2, STYXL1, HIF1A, HSP90AB1, APBA3, PTGIR, ZMIZ1, CMTM5, GPR12, CNP, MAP2K1, PDE4C, NLRP1, RALY, TRAPPC5, CCT3, TMEM141, SETD3, ZDHHC18, ADCY3, MEA1, CCL5, GRB14, LCOR, ZNF211, FOXN2, SLC30A2, COL4A2, HOXD4, ELOVL1, DYDC2, NADK, BLTP2, CEMIP2, FAM169A, GJD3
Column: 12967_2022_3330_MOESM1_ESM.xlsx-Overlapping_genes-genename
Caption: To find critical genes involved in the IgAN development and progression, we employed the **1**  Additional file 1: Supp1-Differentially expressed genes. Differentially expressed genes obtained after the screening process

Paper: PMC8966267 (part 1 of 2)
